Source: Rummagene, which extracts columns of genes from supplementary tables. Genes are given as human symbols even where the study used another organism, and not in the table's order.

Genes (16): LEF1, FZD10, SMARCA4, TLE1, EP300, FRZB, CREBBP, CTNNB1, SFRP4, RNF43, SFRP2, ZNRF3, RSPO2, RSPO3, APC, LGR5
Column: cancers-13-05521.nxml--Wnt
Caption: and SFRP1 in SS, malignant peripheral nerve sheath tumor (MPNST), and myxoid/round-cell liposarcoma [63]. **Table 2**  Molecular alterations of WNT signaling pathway components in STSWNT-1WNT-5AFZD10SFRP2SFRP3SFRP4RSPO2RSPO3LGR5RNF43ZNRF3APCGSK3βCTNNB1Missense mutationMissense mutationsHigh nuclear expressionTLE-1CREBBPGermline mutation 1SMARCA4Inactivating mutations **Germline mutation 2EP300LEF1

Paper: PMC8583315
